Source: Rummagene, which extracts columns of genes from supplementary tables. Genes are given as human symbols even where the study used another organism, and not in the table's order.

Genes (372): RAB40B, TASP1, SLC16A7, CARMIL2, VPS33A, ABCC8, FLYWCH1, CENPV, NOB1, PARP11, N4BP1, TTPAL, MAGIX, CHRNA4, RNF26, LPIN2, MROH1, KCNH4, SERGEF, PIGS, INO80C, SYNGR4, DBH, MAFG, PSD, ANO4, EXOSC6, PCCA, PRKCB, CFAP20, TOX3, ARHGEF7, STRN3, CALM3, PGAM5, RAB26, CHRNA3, SUPT16H, SRC, MAB21L1, SPMIP1, TFE3, ARMC7, ADGRB1, CHRNA7, ELAVL3, HEATR3, FLRT3, DOC2B, NUDT10, DCAF10, DPYSL4, CORO1C, PELI3, MIP, KREMEN1, SPIDR, GALC, NOS2, AP1M1, IER2, SGSH, DDN, GPRASP2, CSTF1, DUSP5, SLC7A1, ZC2HC1A, NELL1, GRIN2B, CACNG5, SUGT1, RTN4R, LETMD1, GRK3, ZNF48, ZMYM3, TACR2, GNG10, GLCE, PMM2, XPNPEP1, KCNMA1, P3H3, PSMD7, HRK, DBNDD1, SGSM1, U2AF1, EEF1A2, RHOV, GLYR1, STK24, KCNK9, MLX, NALCN, ABRAXAS2, TOMM34, IQSEC3, TRHDE, PPP1R16A, LRRC49, NPIPA9, RRP1B, SPRED3, CEMIP, CACNG8, FZD3, RPP25, SMC2, RANGRF, DLGAP4, SLC35E1, SDCBP, ZNF280B, TADA2A, MATK, GID8, POLE, RASL11A, NDEL1, PIGQ, RAP1GAP2, NAALAD2, DISP2, BORCS8, GGNBP2, LINGO3, PKNOX2, CALR, MPP3, TLE5, FANCF, ZNG1E, DIPK1B, SHD, ZNF329, FAM110A, PTDSS1, ELMOD1, EFNB2, CKMT1A, CITED1, TXNDC16, DAGLA, RHOBTB2, RPS6KA4, APP, KLHL42, BMAL2, EIF3C, TM6SF1, CKAP5, SRRM4, ZNF512B, MMP17, CCKBR, WNT5B, FGF14, KRT86, PDCD11, PNMA8C, RAD23B, MGAT3, SPNS2, RHBDL1, RRP7A, INSM2, MAPK1, MOCOS, TLN2, GRIN1, AP2B1, C19orf12, CABP1, WNK2, PTPRT, USP25, ARK2C, UBE3B, SMIM10L2A, TM6SF2, TCP11L1, INTS6, CYP26A1, SYT7, CHRM5, ST8SIA1, PIP4P1, DCX, STRN4, LARP4B, FBH1, SERINC3, LMNTD2, KIFC2, KCTD14, GDPD5, DNM1, RPS6KA5, RAD23A, OCEL1, KCNJ6, KCNB1, GALNT9, EPOP, GABRQ, MAP4K2, ZNF563, LMTK3, STIP1, TUBGCP4, EPS15L1, ATOH7, FMNL1, FTSJ1, ADGRL1, SEPTIN5, TMEM132A, PNCK, ZC3H7A, SMARCD1, PRMT1, SCAMP5, LMO1, MMP15, PARG, P2RX6, SPHK2, BLTP3B, TMED8, TBC1D22A, ECPAS, PKP2, CHMP7, GDPGP1, AP5S1, LRRC37B, DIRAS1, PHKB, PKP3, DNAJC28, JPT1, TSGA10IP, PPM1F, NR4A1, ZNF658, MARCHF9, LRP3, KLF5, LYPD5, FBXO33, NRBF2, ZNF317, C17orf75, NUDT15, SYT15B, PNMA1, DYRK1A, RASGEF1A, FRAT2, PKD1, HSPA14, CORO7, DNAL4, LURAP1L, KRT222, MMP21, ZNF830, GALNT16, FAM241B, HLF, FAM216A, SSBP4, ZNF653, PNMA6A, GCAT, NPM3, SV2B, PTPRO, TUBGCP2, CA7, MYO5B, APOOL, NT5DC3, DNASE1L1, SLC66A2, CCDC177, BBIP1, DPY19L2, TMX4, GRP, ADAT1, GSG1L, GALT, ZPR1, GRIK5, MAST3, WDR37, RBM20, TBC1D24, ALDH1A2, MARK4, KANSL2, ALG11, TMUB2, DCLK1, RBM12, ZNF467, PPM1E, ACOT8, HAP1, CLMP, SYAP1, INPP5A, ZNF229, YPEL1, DNAJC9, SNRPN, YWHAB, TTC9B, ZNF546, ADCY9, NTRK3, IRS2, ADSL, PANX1, ZNF69, RANGAP1, GPR176, C11orf87, TDRD12, OPRL1, CDH22, DNAAF2, TMEM145, CHRNA5, ACTR1A, C1QL3, ASAP1, CSNK2A1, PCSK2, SAMD10, GDE1, CDK5R1, DNAJA3, SHROOM2, CABP7, ZXDB, AREL1, TIGAR, DTX1, UBE2Z, VAPB, CNTNAP1, NIPSNAP3B, KCNJ4, MARK2, TUBA1B, DOC2A, UBE2W, VPS53, ANKRD52, TIMM8A, ZNF839, COQ6, CDH3, NSMF, ARHGEF17, FREM1, FGF9, RTL5
Column: elife-70779-fig8-data2.xlsx-Raw_enrichment_results-Unnamed_196
Caption: of the adjusted p-value of each term. See also Figure 8—source data 1 and **Figure 8—source data 2**  Enrichment results of the genes in the consensus module (colored ‘turquoise’)

Genes (369): ATP6V0E2, TAL2, TUBG1, GPR83, SVIP, MRPS16, ARC, ATP6V0C, RYR1, EEF1A2, PIP4K2B, PNMA6F, PHF24, ZC3H7B, MCM4, DGAT2, PDXK, ZNF689, LRRC56, KCNB1, RIMS4, TMPRSS9, UBE3B, AP2A1, CCNE1, KICS2, ABHD8, GLG1, KCNQ2, CCDC157, GART, CACNA1A, PTGES3L, TM9SF2, PANK2, ZSCAN2, ARHGEF7, ANO5, CLDN6, PFKP, KRT81, RBM20, WDR37, SAMD15, KRT23, PHOSPHO1, MBD1, TNPO3, TMEM191C, SLC4A8, HERC1, NACC1, CCDC91, ZNF780A, SLC8A3, HYLS1, PARD6A, PSMD11, ZNF711, SYT1, MYBBP1A, NLK, ZNF280B, AMER1, POLR1G, DLGAP1, CHORDC1, SSBP4, VWCE, CDYL2, FBXL15, CELF5, ZNF574, TTC8, ALDH1B1, EIF1AD, MAP3K14, ATP2A2, FKRP, DACT3, CHODL, ZNF653, ACLY, ZNF132, TRIM37, GOLGA2, TMEM132E, CNMD, TBCD, KNDC1, FBXL16, SPPL3, ULK1, PRDM15, MYADML2, FAR2, CIT, GLA, FNDC3A, JOSD1, RND1, SLC39A6, RHEBL1, JPT1, DCLK1, CORO7, ATP7B, B3GALT5, ESRRB, CILP2, KNSTRN, TRPC5, ABITRAM, DHPS, PNMA8B, NSDHL, CES4A, ZNF658, SCAMP5, NIPSNAP3B, SPTY2D1, RASL10A, SAMD10, ENTPD4, FEN1, CCDC144A, PVR, TMEM70, NDRG3, PPTC7, PPM1H, PCSK2, EXOSC6, PLCB1, KCNC1, SLN, MMD, USP2, TBC1D25, FAM241B, GGA3, RASSF7, SFXN2, SNURF, RASL10B, EIF2AK4, THAP10, PABPC1L2B, TAFA5, FAM120A, DNAJC5, ADORA2A, MAPK8, ZDHHC21, DISP2, REXO5, CAMKK1, ADAMTS5, KIF23, RASGRF1, RBP4, SLC39A9, GNB3, SMNDC1, THRSP, RBBP9, MYH10, PTPRO, PNPLA7, CCND2, COL13A1, ZNF559-ZNF177, GLCE, HAPSTR1, LIG3, NALCN, STMN2, CDIP1, ST3GAL2, DET1, CPAP, RAB40C, FAM222B, NRXN2, MRTFA, TOX3, RSPO4, KRT8, KPNA2, FAAP24, FAM168A, ABCB9, PKIG, ZNF544, PGBD4, PTGIS, SLC25A16, NMT2, PLD3, ZNF410, RRP12, GATD3, GNB1L, KCNS1, DNAJA3, ANKLE2, RALGAPA1, PPM1F, GRAMD1B, RNF152, TRIM69, NR2E3, ZNF74, POLE, SLC2A13, LOC102724594, FHOD3, PDZD4, CTSA, FOXH1, THOP1, RBBP7, CSTPP1, ADAM12, CACNA1I, TSPYL5, PRPH, ACTR5, DOC2B, UGCG, CDCA5, LIAT1, MLX, CTIF, EFR3A, SCX, GALR3, UCHL3, SUPT16H, TMEM266, RCCD1, GRIN2D, DAGLA, GNAZ, AKAP8, ZNG1C, PARPBP, WDR5, DBP, LIN52, MAPK1, EIF5AL1, XRCC1, FXYD7, G6PD, FSD1, RLIM, KLHDC2, TCEA2, NSMAF, CALY, NAGPA, HSP90B1, GSPT1, TLCD3B, CACNG3, PLEKHA5, SOHLH2, ZNF239, CLCN4, RAB2B, APBB1, TMEM74B, RORA, CBX7, RAB26, ERC1, ST8SIA2, DPP3, SYP, ZNF563, SIK2, SEZ6L, SPRYD4, LETMD1, DHRS11, CBLN1, BOLA2, P2RX5, DNAJC25, CKMT1B, LRFN5, C2CD5, FBXW8, FGF13, STK32C, TERF2, VPS18, FXYD6, CSNK2A2, LSM12, HOMER3, SLC26A11, KCNK4, GPR137C, WIZ, TEX30, MED26, PGAM5, UTP14C, HAPLN4, GRK3, NDUFAF5, GPR68, TEX29, SLC33A2, FLT3, CITED1, MBOAT7, RAB22A, RHOT1, DSN1, ZNF45, KCNA5, TTC39B, TOMM34, DUSP14, CS, TTLL1, PPP1R3F, GEMIN4, ECSIT, DDX54, TRIM66, RCOR2, CELF2, RBFA, EXTL3, SULT2B1, KCNIP2, RNF208, UBL3, GNAO1, TRAF3, ZFR2, CALHM1, NALF1, KIAA1549L, WASHC2A, ACTR6, MAGED1, CHMP7, RAD23A, SRSF6, MEX3B, BBIP1, SBK1, TRAPPC9, BEX1, EPS15L1, SHOC2, HACD1, LRRTM3, AP4S1, CASKIN1, RABL6, GNAS, ATXN7L3, CACNA1C
Column: elife-70779-fig8-data2.xlsx-Raw_enrichment_results-Unnamed_197
Caption: of the adjusted p-value of each term. See also Figure 8—source data 1 and **Figure 8—source data 2**  Enrichment results of the genes in the consensus module (colored ‘turquoise’)

Genes (370): SLC37A1, CALM3, UPK1A, SULF2, FBXO21, PSPC1, LRRK2, ASPHD2, SENP8, DLG3, TTC9B, KCNH3, AS3MT, SLC43A2, ST8SIA1, RHBDL3, VPS51, GNG13, TMEM245, ZKSCAN2, ZNF69, VPS53, MOV10L1, CAPN12, EIF3C, KRAS, MLST8, CASKIN1, TP53RK, DHPS, PWWP2B, DUSP4, ALG1, CPEB1, LASP1, GATD3, AJM1, KNSTRN, LIG4, TMEM74B, KRT8, ZNF169, C12orf43, TUBB4B, PLEKHD1, TRUB2, IRGQ, IGFBPL1, ARMCX3, ENTPD4, ZNF554, TDP1, SLC45A4, STAM, OTUB1, SUSD1, PLD6, TEX29, MBD2, JPH1, SOX1, MGRN1, NEFH, FOSB, WIF1, GAS7, ZCCHC12, GDE1, BRAP, VAPB, SCN4B, PIWIL4, DOP1B, INSYN2A, SUGT1, CCNA1, DUSP5, TIGAR, ARK2C, MIP, ZNRF1, CACNA1A, LOC102724594, BRMS1L, GLT8D2, ZNF280B, CALY, ZNF584, ALOX15, L1CAM, HAP1, LTK, ZNF222, ATP2A3, GNAZ, GPR179, SYNDIG1L, SCRT1, PDPK1, FBXO3, TOMM40, ZNF592, KIF23, SLC16A2, SLC12A6, PLEKHA5, SLC35F2, NCAM2, DYM, EDN3, ALG11, SEZ6L, SNAPC3, MTDH, BBIP1, ZNF385C, LRRC36, NPTX1, PNCK, LRRC28, LPCAT4, SPRN, G6PC3, ACTR3C, MAPK3, WDR88, TLN2, CA8, FBXW9, ARHGAP35, ERCC6, LAMP5, UBE2G1, SNTG1, BEAN1, EDC4, WASHC2C, COL13A1, LMNTD2, SIN3B, ATF7IP2, ABAT, FAM171A1, SCARF2, FANCF, ARMH3, SPTBN4, EXOSC1, SLC35E1, WNT5B, AIRE, ENTREP2, CSRNP2, INTS5, CST6, PPTC7, ZSWIM4, AARS1, WIZ, GIT2, HEY1, SHISA9, DNAJA3, RCVRN, SRC, PFKP, ZNG1C, UBE2L3, COL5A1, QTGAL, LIN7A, RAB6A, CFAP119, PTPN5, SOHLH2, SHOC2, STRN4, DDX21, GNPNAT1, FBXO22, FKBP11, BICDL1, AHSA1, PABPC1L2A, SNPH, NUDT10, TCEA2, ZMYND19, ATOH7, SYNGR1, DEDD2, KPNA3, CCDC88C, LRRC14, NLRP2, C10orf95, MAGEE1, PSCA, EIF4ENIF1, RBBP9, C19orf12, LMO7, CRHR1, HCCS, TNFRSF11A, ACP2, TSHZ3, FLOT2, SPHK2, CDKL1, DDX25, MACROD2, SBNO1, NEURL1, EFNB2, GLS2, FREM1, UPF2, NEFM, THY1, HEATR3, CCT8, ADNP2, MED6, TUBG2, DNAJB5, TMED3, CSDC2, MINAR1, SPATS2, NT5DC3, MCAT, FBXL16, LIAT1, MPND, GNG10, ZNF324, RAD51D, DSN1, ZNF441, LBHD2, NMRK2, DPY19L2, ARSG, KCNQ3, HPX, MESP1, MCHR1, STRIP2, SCN3B, PITRM1, RAD23B, RETREG3, SCN8A, MDGA2, PPP1R16B, UBE2L5, RITA1, PRDM15, EPS15L1, PNMA6F, DNAL4, RASL10B, ZNF562, LINGO1, TCEAL1, SORD, YWHAB, FDXACB1, ZNF473, DEAF1, IRF2BPL, AKAIN1, GGA3, KCNA4, ZNF14, RNF6, FZR1, RAB2B, TOX4, NOG, AMFR, FKBP4, TMTC1, CDK5R1, DDA1, PRKACA, SPATA2, SMG8, PARP6, DIRAS1, SOCS7, KCNJ14, ASAH2B, KCNK15, MAGED4B, CA11, GRB2, TAL2, FEN1, SKA3, ANKLE2, ST13, TNPO2, RUNDC3A, STRC, PCDH20, SGSM1, CENPN, CHM, GRIPAP1, EEF1A2, PCCA, VAC14, SERGEF, IKBKG, NXPH3, NOTUM, LRRC10B, CRYM, MOCOS, NRIP1, PUS1, CATSPERZ, ZNF512B, CDKL5, ELL, NRIP3, TMEM185A, ADRA2A, PRC1, SYS1, PARPBP, CTSF, TMEM97, PIF1, PPP1R16A, LRRC20, NAPB, SLC16A8, EXOSC6, PPP3CB, RASGRP2, USP27X, PGBDF, PGAM5, PIP5K1B, PRNP, BORCS8, BCR, NDRG4, BAHD1, VAMP1, LIN52, KRT18, SLC35G1, TMEM38A, MAZ, TFF3, ZNF263, RTL10, VSTM5, WNT11, ANXA11, FGF14, NARS2, RUNDC1, USP5, MTUS2, STMN3
Column: elife-70779-fig8-data2.xlsx-Raw_enrichment_results-Unnamed_198
Caption: of the adjusted p-value of each term. See also Figure 8—source data 1 and **Figure 8—source data 2**  Enrichment results of the genes in the consensus module (colored ‘turquoise’)

Genes (375): USP25, FBXW5, PARG, HROB, STMN3, DGKE, PLA2G15, CHAF1B, DUOX2, ST8SIA5, ZNF668, CDH7, SLC7A1, HNRNPL, EPB41L3, CCNA1, DENND5B, CRYM, INCENP, SPNS2, KCNB1, NRGN, SMIM18, KCTD2, TMEM38A, C1QL3, SLC39A4, DACH1, TM7SF3, ARVCF, AKR1E2, SLC6A15, EIF5, SIRPA, CAMTA2, TRIB3, TG, SEC23A, NF1, CA12, IGF1, ZNF180, STRN4, CDK8, NALF1, GEMIN7, HSPH1, LOC102724594, NPAS1, RAB35, MINAR1, HK1, NEFM, SH3GL2, LRFN1, STN1, FUT1, TIAM1, NT5DC3, SSTR1, ARNT2, ARF3, INIP, RAI1, FLRT3, CCNE1, MPHOSPH8, LYPD5, AARS1, TMEM186, ACLY, ABHD8, STIP1, FHOD3, CSTF2T, NPTXR, METTL22, KLHL26, PITRM1, EPS8L2, TRIM3, BCAS4, STEEP1, LRRC61, SMKR1, TTC39B, PTGIS, CAMKK2, TOX3, PTGES3, CYP2E1, PIANP, PKNOX1, FAM171A2, ACVR1B, HSD11B2, ZNF626, NECAB2, DENND6B, SLC1A6, FLYWCH1, INPP5A, MADD, SOX1, LBHD1, XPOT, TM6SF2, APP, CDH8, FAM156A, UBXN6, MESP2, CCNP, DESI1, ZNF689, DUS1L, RPAP1, TXNRD1, ADRA2A, ZFP92, PIP5K1B, VAT1, DCUN1D2, CNTNAP3, AIFM2, DBP, NUDT11, RASSF7, XBP1, NR2E3, TOP1, KSR2, MFSD12, SEC61A2, NUMBL, C2CD4C, EEF2K, MGAT3, RSPH14, SLC25A15, MAGEE1, TLL2, UBE2L3, CNTN1, CDHR1, PDXDC1, PWWP3B, HPS6, ENO2, ASIC2, FGF9, CMTM4, C2CD5, LYSMD4, PDHX, SESN3, NAPB, SPRING1, SOCS7, CYTH2, IMPA1, WDR4, TSNARE1, SYT7, CKMT1A, TEX30, CACNA1B, CAPRIN2, VTI1A, ERCC6L2, LRRC37A, DHRS11, DDX10, CIPC, ZNF556, MAGIX, U2AF1, PNPLA7, CCDC92, SLC33A2, TEKT5, KCNC3, TENM4, LY6K, CNMD, LASP1NB, LAPTM4B, NALCN, NF2, TUBG1, SEZ6L, SCO1, SF3B2, CFAP410, MMS19, PIGT, GALNT9, NAGPA, LTBP2, KATNB1, BLCAP, NUDT10, CDIP1, ASPHD2, CNNM2, NTRK3, KCNA4, NUP93, ATP7B, SBK1, IRS2, AP3M1, LSM14B, FKBP4, SLC4A8, DDX21, GDAP1, HECTD4, TOP6BL, DIAPH2, ADAT1, AP2B1, ARMCX2, SLC68A1, ZNF563, ZNF597, FERRY3, UGCG, IPO7, TRAPPC2, CLVS1, ITFG2, CALM1, RCN1, FAM117A, CABIN1, MED26, FRRS1L, VPS33B, CCDC177, RPUSD2, KRT18, YPEL1, BCO2, FOXD4, GOLGA8H, ATP2A2, GJD2, DEPDC5, VCP, ATP6V0A1, SAMD10, GSK3A, HOMER2, MAP1S, BCR, SLC2A11, PTPRE, MAP4K2, NELL1, CELF6, NRG4, ZWILCH, BOLA2, MXRA7, CACNB2, PDHA1, ATRX, PXDNL, PIN1, NEFL, MEIS2, HSP90B1, TTLL12, CNTNAP1, PRPF40B, ZNF821, RAB12, ADNP, PRRT2, GRIK4, CUX2, GEMIN4, HAPSTR1, YPEL2, MYO5B, RANGAP1, SCN2B, ST13, KCNH3, TTC9, SYNDIG1L, AP1M1, VAT1L, ACTR5, SLC27A4, MAST1, MYCBP2, VPS53, RPTOR, CHGA, ANKLE2, ESRRA, C17orf75, LDHC, AGAP4, NRIP1, PABIR1, GRIP1, GAS7, ENTPD6, SYCE1, DNAJC5, GDI1, RBM20, SYNE4, HSFX1, ZBTB7A, EPOP, SIN3B, PALM3, BMP4, FARSA, KICS2, GRB2, ALKBH1, ZMYM3, ABITRAM, NIN, MN1, ZNF132, RTBDN, PARP6, SKA3, TRMT6, MLST8, GPI, TMLHE, PPME1, ST8SIA3, TOMM34, RAD23B, IDH3A, CMAS, CKAP2, SPRYD3, PANX1, RTN2, TDRD12, CDON, KCNH4, KIFC2, DNAAF2, PGP, TOX4, OLFM1, MICU1, FBXW9, MAGEE2, GVQW3, VMA12, SHOC2, GP6, CBX6, ANKEF1, RILP, ST3GAL2, ZNHIT2, CACNA1H, GLS2, PDZD4, GNG13, RBM23, THOP1, NOP56
Column: elife-70779-fig8-data2.xlsx-Raw_enrichment_results-Unnamed_199
Caption: of the adjusted p-value of each term. See also Figure 8—source data 1 and **Figure 8—source data 2**  Enrichment results of the genes in the consensus module (colored ‘turquoise’)

Genes (367): PSMD11, PTMS, KREMEN2, NT5DC3, CDC123, ACACA, FAAP24, CEMIP, CBX6, MYO16, ZNF280B, RACGAP1, RETREG3, KAT7, NACC1, HACD1, AMFR, ADAMTS5, FIGNL2, DYM, ATP6V0D1, NRIP1, SLC7A6, DENND5B, SLC10A5, DTX1, ANKEF1, GLT8D2, SUMO3, IDH3A, SREBF2, ANO5, SYT12, TMEM62, RDH13, ITFG2, ARL14EP, SOHLH1, GLOD4, CDIPT, TAC3, ANKRD24, ST3GAL1, TMEM245, TCEA2, PKNOX2, GLE1, B9D2, NAA20, CES5A, TIMM50, B3GLCT, GSPT2, PGK1, TCP11L1, SNAPC3, LRFN1, GAS6, ADGRA1, HUNK, RIC8A, ZNF658, CELF4, MEIOC, TTC36, SS18L1, PHLPP2, CELF6, SLC25A15, ATP6V0A1, MAP3K9, KIFBP, FJX1, SYS1, DRICH1, CHRNA7, CSTF2, MAPK1, RNF34, SYCE1, DRD2, HECTD4, SLK, ARMC7, MBD2, ADAT1, SULT4A1, RPRML, IL34, KCNG1, ANKRD2, ESRRB, TMUB2, VTI1A, SEMA6B, LRFN5, GGNBP2, SIM2, MAST1, CAPN5, SCAF1, BTBD1, TMEM200C, SIN3B, CCDC188, ACR, DKK1, ST8SIA1, PACS1, KREMEN1, PGM2L1, POLR3E, GID4, SRSF6, GATC, PPP2R5B, PPHLN1, NPIPB12, TSHZ3, PIP4K2B, GCHFR, OCEL1, KCNK4, ARNT2, SLC32A1, USP7, PRSS8, SMARCA2, ZNF512B, YJEFN3, KNDC1, ISM1, SUSD1, RBM23, ALG11, CLTC, GEMIN4, MRM1, POLE, FGF14, CIC, ZNF285, BBIP1, FEN1, KRAS, KBTBD6, DCUN1D2, NALF1, TAMALIN, TBC1D30, DESI1, GGH, CBX7, LTBP2, ZC2HC1A, FUT1, TPSB2, GALNT18, CAPN1, MAGEE1, SACS, BICD1, PPP1R3E, STX1B, ARIH1, MAP2K4, EPS15L1, TJP3, SNN, ASPDH, RRP1B, GDPGP1, CALML3, TTC7B, BECN1, ADORA2A, L1CAM, GNA11, ADSL, BAIAP2, LRRN4CL, AFG2B, MED21, DCLRE1A, PRKACA, DNAJA4, NDFIP2, FASN, PTGES3, NEFL, APBA1, SULT2B1, DNAJC5, DEAF1, TRPM2, CACNA1B, SPTY2D1, CCDC157, PPRC1, RBP5, U2AF1, HCN4, RPS6KA3, WFDC2, MSANTD4, MAN1B1, RRAGA, SLC8A3, TACR2, CDKN3, ADRA2A, PTGIS, GPR83, MPHOSPH8, CLIP3, GSR, TRMT61A, UNC13A, WASHC2A, WASF3, TPX2, XBP1, PABIR1, PLXDC1, OPA3, KIFC2, CELF1, LIG4, PLD3, SEC23A, ARHGEF7, TBCEL, PGP, LRRC20, NBR1, DHPS, ADNP, SHC2, AP1S2, SENP8, INTS5, SYT15, CD99L2, MFSD11, RFPL2, LRRC14, MMP15, MTCL1, GPR173, CNMD, INA, C11orf87, KLHDC2, RPS6KA4, CACNA1H, RNPS1, FGF9, PPP1R37, ALKBH1, NUDT11, ERICH5, MEIS3, ARL2BP, PKNOX1, RPUSD4, SV2B, OLFM4, ASB7, ZNF367, PTPRT, ADGRB1, RAD51AP1, ZNF66, LRRC37B, XPOT, LASP1, SPRED1, ASPHD2, MOAP1, TEF, THEM6, TMEM132E, IFT38, HAPSTR1, STK35, CDYL2, UNC45A, ARFIP2, EBF3, AKAP1, RAD51, USP25, SYP, SLC38A8, WSB2, CCR10, TRUB1, ADPRM, RNFT2, UBE2H, AKAP8, FBXO34, MYBBP1A, SGSM1, TRIM69, UNC13B, FOXH1, ABHD12B, NRIP2, SULT1A2, PVR, DOK6, CHODL, HERC1, NEDD4L, PTPRA, EVPL, EEF2K, ABITRAM, IGFBP6, SEPTIN6, EPB41L4B, YEATS4, ZFP37, KITLG, DDN, SHFL, NONO, ENTPD6, FAIM2, CRTC1, KCNMA1, SPRY3, SRXN1, ZMYND11, ZNF324B, PNMA2, NOPCHAP1, UBE2L5, SEL1L, KLF5, SPRYD3, UBL4A, TM9SF3, ANKRD42, SLC25A22, ACTR1A, CCSER2, ANAPC7, AKR1E2, PMM2, ECD, GDI1, FXYD7, ZFP3, GRIN2A, ZNF77, FARSA, KCNN1, TBC1D8B, UPB1, PTF1A, OPRK1, RPA1, CA7, ALG1, BEAN1
Column: elife-70779-fig8-data2.xlsx-Raw_enrichment_results-Unnamed_200
Caption: of the adjusted p-value of each term. See also Figure 8—source data 1 and **Figure 8—source data 2**  Enrichment results of the genes in the consensus module (colored ‘turquoise’)

Genes (374): MCAT, MRTFA, UBXN8, NRXN2, HRK, PDCD11, NOPCHAP1, CALR, NTN4, RASGRP1, CMTM4, SLIT1, RAB27B, GRIN2A, NAB2, PRSS36, SLC22A17, PNMA2, IER2, INIP, RACGAP1, DDX54, U2AF1, UNC79, IRF2BPL, MAZ, GAS6, PIP5K1B, ICAM5, PRMT1, APOOL, IRS2, PVALEF, MPPED2, PPP1R16A, TIMM50, KCNH2, CDR2, ADAMTS5, GPN3, LOC102724594, RIC8A, ZFAT, KREMEN1, CRK, SPOCK2, CTCF, FAM241B, SEZ6L2, RHNO1, DACT1, SHD, TSPYL2, SLX9, ABHD8, RASL10A, URB1, SHOC2, PBX4, VAT1L, ATP9A, BHLHE22, RNPS1, B4GALT5, ZNF180, ZNF280B, IGSF22, ACVR1B, NR4A1, HABP4, CRABP1, MDGA2, GNAZ, ZNF668, BSPRY, GOT2, SULT1A1, GNAO1, NPTN, TXNDC11, ABCA3, G6PD, TMEM255A, MORN4, TLE5, MACROD2, CCNDBP1, TULP2, TVP23A, NRSN2, TASP1, TMEM245, ATF7IP2, POLR3A, LYNX1, CDCA5, USP12, GLTPD2, ZNF382, ASIC1, ANKRD16, LBHD1, MYRFL, TSLIG3B, KBTBD3, SORCS1, SLC8A2, MAST3, DPYSL2, CNTNAP1, PNMA6A, NLRC3, MAP2K4, KPNB1, KDM2B, SIRT3, ALOX15, C2CD5, ZWINT, CATSPERZ, HK1, CELF6, CACNA1F, TIGD3, SUGP2, SMPD3, PNPLA3, BLOC1S3, RAB40C, BAIAP3, KBTBD4, TK1, ZER1, NOP56, ASMT, RTL5, PSMD7, TMSB15A, CENPN, CACNB1, DKK3, DMWD, CALCOCO1, TUBB8, AP2A2, TIMM8A, WIF1, BMAL2, SLC30A4, KL, MAMDC2, RPH3A, LASP1, GNS, ANKRD13D, RRAD, TEX29, DNAJC9, KIAA1549L, MEI1, POLD3, NCAM2, ARC, KLHL1, MRM3, SC5D, TM6SF1, CX3CL1, PDXK, ANKRD27, MAP1S, ZW10, THNSL1, RRP1B, VTI1A, PGAM5, ATP1A3, TSPOAP1, HAPSTR1, LMO7, SUMO3, EID3, PAFAH1B3, TRMT2B, BABAM1, DBP, NRXN3, STT3A, CA4, INSM1, GID8, GRIN1, CALML3, NUDT21, WFDC2, C12orf75, ELAC2, BSCL2, BICD1, RWDD2B, GCH1, PAK1, CSDC2, STAM, RNF215, SLITRK5, MZT1, NPIPA9, VAC14, TRAPPC6B, ARIH1, TM9SF4, P3H3, PSPC1, ARHGAP20, NDUFA9, GLCE, KLC2, DKC1, RUNDC3A, TPX2, OCEL1, CAMK1D, KCNG1, ZFY, UBE2I, BAG5, PKMYT1, SLC24A2, ITGA3, MYO15A, ATRX, TSC22D3, L3MBTL1, EFTUD2, SYT15B, POP1, CPAP, MED26, TIPE1, TUBG2, NBR1, CHP1, FOXD4, KPTN, VPS18, MN1, JPT1, HLCS, EPS8L2, HSP90B1, ATP8A2, KCNT1, TADA2A, FRRS1L, TRUB1, RHOV, LRRC4B, FARSA, SGSM1, SFXN2, CSNK1G1, LIG4, RUSC2, SCARB1, GALR2, SORD, SLC7A8, CDKL1, VLDLR, TUBA1B, CABLES2, UNC119, DNAJA4, ATP6V1H, PSMD11, ZNF714, SDR9C7, LRRC4C, MADCAM1, TUBGCP2, TMEM25, RTN4R, FZR1, DNM1L, LIG3, INTS5, SLC2A11, ASAH2, DLG2, PTPN3, NRIP2, ATRNL1, UTP14C, TOM1, KBTBD6, TOMM40, CEMIP, MPP2, MEX3B, MBTPS1, USP25, GRP, METTL22, UNC119B, PPP1R12C, SRSF6, BBS4, SPTBN4, SCRT2, FBXW9, SIPA1L1, GDI1, FASTKD5, DUSP14, HSPH1, VAPA, MAGED4B, RCCD1, CHP2, APBA1, SH3GL2, SELENOV, RTN4RL1, FLRT2, TUBG1, NAPA, MATK, CDK5R1, SYNGR1, DIP2C, PRICKLE1, ZFAND1, UPK1A, STMN2, SAMD10, RPS6KA5, SLC2A3, COASY, WIZ, CSNK1D, TTC9, CBLN2, NUP88, SNCG, SRPRA, ADGRL1, TIMM10B, SETBP1, NGB, KBTBD7, FAM156A, DCLRE1A, ACACA, IGFBP6, LRP3, GRK3, TEX30, ZNF512B, MYO5B, FANCF, MBTPS2, SUDS3, SYAP1, SESN3, ST8SIA2, NOLC1, TRIM9, ACOT8, CHRM5, PPP1R16B, ZC3HC1, CHAMP1, TCERG1L
Column: elife-70779-fig8-data2.xlsx-Raw_enrichment_results-Unnamed_201
Caption: of the adjusted p-value of each term. See also Figure 8—source data 1 and **Figure 8—source data 2**  Enrichment results of the genes in the consensus module (colored ‘turquoise’)

Genes (373): FAM110A, SLC35E1, PTPN5, C12orf75, FAM216A, GLA, FOXRED1, TMLHE, VPS18, SORL1, PIK3R2, DGKH, DESI1, BABAM1, NUMBL, SKA3, HSPA14, TBC1D30, TRUB1, NAPB, ARHGEF7, HEY1, AHSA1, WDR24, CERS3, CSTF1, TTC9C, TXNDC16, MRPS16, TMOD1, SGSM1, SAMD10, MLLT3, MYG1, CAMSAP1, TSPYL2, CAPRIN1, SLC33A2, MUC6, GPI, ACOT9, MTFMT, DACT1, SELENOV, SEC14L4, FDXACB1, MAB21L1, KLF9, EFNB2, BCR, ZNF215, DIP2C, ASAH2B, GFRA1, TOX2, GTPBP3, TMEM38A, ACBD4, RHNO1, PDE4A, TLNRD1, RBBP7, ARIH1, TNPO2, COX10, CSRNP2, KCNV2, BEAN1, KCTD17, RAD23A, CMIP, SEZ6L, ACSL4, WASF3, TADA2A, TVP23A, ZFP64, KCTD13, RAB40B, MTMR4, PNMA6F, BCAS4, HS3ST2, TRIM72, ZNF14, MAGEE2, KLHL42, ABCA3, RHOF, TBKBP1, CENPN, TACR2, UBL4A, DYRK1A, MLX, KBTBD7, SHF, VPS51, B4GAT1, ARHGDIA, BSCL2, ZC3H7A, CDK5R1, KCNMB4, CYP7B1, SMARCA2, GPRASP2, GPR173, SKIDA1, NOPCHAP1, DUSP14, PARP2, NIPSNAP1, DDA1, GFOD2, CALCOCO1, PI4K2A, CD276, PGAP3, PPP1R3E, ERCC2, SREBF2, SLC9A5, HSDL1, SIRT3, RTF1, UNKL, TIAM1, GBF1, DUSP3, PABIR1, CHAC1, AASDHPPT, EIF3C, GPR158, TCEA2, KRT86, PIGS, ZFP37, LY6E, SNX16, DAAM1, ARCN1, BAIAP3, EPOP, BSPRY, RRAGA, SACK1D, MBD2, SRRM4, ST13, GATD1, GALC, PCBP3, GRK3, APP, ATRNL1, STMN4, KRAS, EPB41L4B, MGAT3, ZNF574, FRRS1L, RNF157, PKP2, PYDC1, CCR10, CHRNA4, ATL1, KLLN, CNTN5, HCN2, SEC23B, CLDN6, ARSL, B3GLCT, C1GALT1C1, TIMM22, SGSM2, DDX25, CHAMP1, PCSK2, DUT, TDRD9, IER2, AP1B1, KLHDC2, KLK5, IQSEC2, YARS2, ANKRD16, PGBD4, XPNPEP1, SAMM50, ECPAS, GPATCH1, CDIPT, C11orf71, CANT1, KCNA1, CHRNA3, PPP2R2D, ZNF821, ZNF74, ARMC6, GGNBP2, PTGES3L, PRKCB, GRIN2A, PRC1, FAM180B, SUGT1, NAPA, EFL1, ALKBH5, FBH1, HDAC5, SOX1, NETO1, RAP2A, RNF208, CCT8, RASGRP2, ELK3, TRPM2, API5, MEIOC, APPBP2, DYRK1B, SAMD14, IL11, DOK4, TAMALIN, KLHDC10, MAMDC2, GLG1, NRG1, TMEM145, RPAIN, IKBKG, TAC3, SRXN1, MAPK8, CRABP1, BBS4, FBXO33, ZNF541, RCN1, FRAT1, ASB2, ZSWIM9, SLC43A2, NUAK1, AP1G2, ATP8A2, GLT8D2, LASP1NB, PRPH, CALY, MPND, ESRRA, DDRGK1, MINK1, LBHD1, LARP4B, SVIP, MPPED1, PTPRS, TM9SF4, LRRC49, DHDH, CELF5, AS3MT, SEL1L, IRS2, CPT1C, CDH13, ASIC1, SFTPA2, NIPAL2, KLF5, KHDRBS3, ZNF567, ATG9B, ARK2N, PPP1R3F, AMFR, PSCA, GNB3, CDH3, CLEC16A, ADAMTS5, PARP11, PPP1CA, TBC1D13, ZNF711, OGFOD1, ACOT8, RGS6, XKR4, ZNF493, DNAJC5, TMEM186, CHRDL2, ZNF618, RRAD, SPPL3, AKAP8, PROSER3, GALR2, NRIP1, PSMD13, MICU1, GNAL, CACNA1A, DTX1, CBX5, LZTS3, YEATS4, TOMM40, FBXW8, ANKLE2, YWHAB, ASIC2, R3HDM2, RITA1, REXO5, DACH1, COL13A1, FUT1, HCN4, ZSCAN2, ZDHHC22, GATD3, INSL3, RASL11A, SLC25A45, THRSP, ARMCX1, SYNJ1, KIF3B, BMAL1, ZFR2, PUS7L, DPYSL2, RNF152, SLX4, PDXK, FSIP1, ABHD8, UBE2D1, WDR7, GNAZ, SYTL2, CCNF, CLPTM1, RASL10A, MPP2, SLX9, ARHGAP44, MYPOP, ADRA2A, TESK1, GPR68, MYCBP2, NECAP1, ZSWIM3, ZSCAN29, CALHM1, BRI3BP, ATCAY, STAC2, DIAPH2
Column: elife-70779-fig8-data2.xlsx-Raw_enrichment_results-Unnamed_202
Caption: of the adjusted p-value of each term. See also Figure 8—source data 1 and **Figure 8—source data 2**  Enrichment results of the genes in the consensus module (colored ‘turquoise’)

Genes (373): GDAP1L1, CCDC88C, ATCAY, TRPC6, ALDOC, EFL1, OTUB2, SP6, UPB1, WIZ, CCND2, POLR3B, NACC1, C1QTNF4, UBASH3B, ZNF843, POLRMT, NAA20, ARMCX3, HEXIM1, FAM241B, NMT2, ELFN2, FBXL20, JKAMP, TIRAP, CHAC1, LRFN5, MAST1, PCDH8, NARS2, WDR7, ZNF618, RUNDC1, AP2A1, FBH1, WDR37, TANGO6, NIPSNAP1, SEZ6L, DUSP26, RALYL, ZNRF1, PTPRR, M6PR, KCNMB4, FLRT2, ABR, TCP11L1, SUMO3, RSPO4, IRS2, GEMIN7, TSPYL2, INSC, MRM1, CSTF2T, MN1, DCAF4, ZNF181, FTCD, TEKT5, XRRA1, RSL1D1, DNAJC25, ABHD8, FAM135B, PIP4P1, PSMD13, SPATA7, AIFM2, ENO2, C17orf107, MZT1, CACNG3, PSMD3, ESYT1, CCT8, ZNF541, NUAK1, THAP10, UCHL3, KCNS2, FBXO21, GRIA3, GSK3A, RMI2, ASB16, TMEM132E, NEFH, SCYL1, NGB, TBCD, LRRC14, USP25, TOLLIP, AP1G2, PTHLH, BICDL2, SLC29A2, LSM12, B3GNT4, HRK, CCDC34, KCNN1, GNG3, ZSWIM9, GAD2, SLC12A5, EIF2S3, MIEF1, KRT81, ATP2B3, RNF157, CLCN7, ASPHD2, AACS, EIF2AK4, KIF21A, LPCAT4, ADAM11, CHRNA5, DCX, TMEM117, ITPKA, AIRE, SREBF2, SDR16C5, ASIC2, TMEM250, ZNF829, TXNRD1, SLC38A8, ARK2C, ZNF208, DDX3Y, SLC24A2, CALCOCO1, CABP7, TMEM179, TRAP1, DDRGK1, MCHR1, CAPN1, ME3, PARP2, GTPBP3, CHMP1B, AFG2B, ARL2BP, RNF6, CNNM2, CMIP, PMM2, LY6K, BCAS3, CCNF, NAB2, PRPSAP1, TOMM34, CMTM1, TBC1D10C, PCDH19, CA9, ATRNL1, PPP1R9B, KCNQ2, VTI1A, WIF1, PPP3CB, TMEM143, PSMC4, NEURL1, UBXN6, FBXL16, ZSWIM4, MATK, TM7SF3, TEDC2, COPS2, USB1, MAP4K2, GPR12, VWA8, SPRN, FOSB, HCN4, ZFAND5, SLC25A42, RPS6KA4, CES3, CTSA, RTL6, GFRA1, KIF3B, DAAM1, UNC13A, DNAAF9, NELL1, TUB, CPA4, GDPD1, MCU, EGLN2, SPMIP5, NCBP1, ASB7, NIN, SLC1A1, KIAA0513, KCNA5, TCF20, ERCC6, BCO2, DDX6, CELF2, INSYN1, SMNDC1, MAB21L1, KIAA0753, ADNP, BICDL1, PCBP3, ZFYVE27, SV2B, SMARCD1, MAFG, CDK5, THAP11, PARP11, AKAP11, IFNAR1, TVP23A, KIF12, FAM110A, TBC1D3L, CDKL5, DRICH1, TNFRSF11A, ANXA11, PRKACA, BOLA2, PPTC7, TUBG1, VSTM2B, POLR3F, MPPE1, TFAM, LRRC36, CPEB1, VLDLR, KIRREL2, DCUN1D2, CHP1, PTPN3, EPB41L4B, SPATS2, HACD3, PLXDC1, DHDH, ANKRD34C, ZNF335, MIEF2, ENTPD6, SIN3B, ADAMTS5, ALKBH1, TRIM35, KLK7, NUP93, MEGF8, TLCD3B, FLT3, MIS18A, DDX54, CBX5, B3GALT5, CDK8, MPP2, TIAM1, TTC19, PTGR3, PANK1, SCARF2, SHROOM2, CEND1, UBE2S, BSPRY, CNTNAP1, DDA1, ZBTB7A, FGF9, SLC35E4, DNMT3B, FGD1, MAPK3, LHB, SLC4A8, TMEM223, BMP4, NR4A1, KLHL9, NECAB2, TSHZ2, PIP4K2B, C8orf34, PDHX, CADM1, ZNF512B, PKP3, RIC8B, IMPA1, USP27X, TCEA2, DUSP14, GPR176, CAMKK2, CBX4, RAB22A, NOVA2, HSD11B1L, EARS2, ALPK3, CHM, CLPTM1, APBA1, ZNF546, MAGED2, CARM1, ARMCX1, OBI1, SULT4A1, STMN4, SOHLH2, G6PD, DOLK, KLF9, CDK17, RANGAP1, LARP4B, PYDC1, GUCY1A2, TEX29, BSCL2, CDON, LOC102724594, LY6H, TUBB4B, COX10, CYP24A1, GPI, DKC1, RAB3A, TSPAN18, TOP1, SOX1, DPYSL4, INHBE, BABAM1, PSD, NPTN, JPH4, NF2, TUBGCP4, COMMD3, RILP, CRYM, MNT, FRAT2, ATRX, IPO5, GLG1, ST8SIA3
Column: elife-70779-fig8-data2.xlsx-Raw_enrichment_results-Unnamed_203
Caption: of the adjusted p-value of each term. See also Figure 8—source data 1 and **Figure 8—source data 2**  Enrichment results of the genes in the consensus module (colored ‘turquoise’)

Genes (375): OPA3, CDKN3, FXYD7, KIRREL3, ZNRF1, DNMT3B, SOX1, ZNF628, WDR44, RIC8B, CS, COL13A1, XBP1, XIAP, TP53RK, F7, PFKP, TMEM132C, VPS33A, TVP23A, RBM20, TFF3, USP12, TINCR, ENOX1, LRRC56, NKPD1, ARMCX2, CABP7, JHY, NOPCHAP1, NUDT10, UBQLN2, IGLON5, CALM3, RPS6KA6, NRIP1, DRG1, CPAP, SYS1, DKK1, PDE4C, ANKRD26, CD276, CARMIL3, FARSA, LIG3, ZNF618, EIF2AK4, CA7, CA13, CAMTA2, MAPK3, NUP88, SNN, YWHAZ, SLC30A4, TIAM1, FAABTP, LMO7, YPEL2, SYNJ1, ZNF106, PITPNB, KCNV2, MAPK8IP3, ZFR2, NANS, ZCCHC18, GABARAPL1, ADARB1, CFAP61, C19orf73, RNF215, BECN1, ADAMTS5, CUX2, FTCD, CYGB, VAT1, AP1M1, ST8SIA5, PLD3, CSTF3, CACNB1, PTPA, CDHR1, TRIM35, KCNH3, BMAL2, TESC, SEC14L4, SLC43A2, GPR179, AGAP3, YEATS4, HS3ST3B1, CYP2A7, LONP1, ZNF335, EFTUD2, DNAJC28, NECAB3, ZFAND5, SLC7A1, METTL2A, ZNF843, LRRC20, BUB1B, PTPRR, HUNK, EDC4, SERINC3, ECPAS, HDAC5, KRT86, GSPT1, NOTUM, NPTN, TBC1D24, LOC102724594, SLC38A8, CYP2E1, CDH22, GNG13, HSPA12A, THEM6, CLEC16A, TRIM9, INSL3, ABHD12B, HTR7, VCPKMT, PANK2, WSCD2, SYCE1, JPH4, SLC25A15, NCR3LG1, MAST3, NEDD4L, PITPNM1, ANO5, TTC9C, LASP1, PNCK, SYNGR4, CDKN2A, SLC2A13, GALK2, RNF34, PNPLA3, ZFYVE1, SLK, MAP2K1, UTY, RBP5, GAS6, ZW10, UBFD1, TMED8, PRKACA, PKP3, ABHD8, MPPE1, TMTC1, FMNL1, RITA1, OGDHL, PENK, MAP3K10, NANP, TP53I11, ZNF48, OLFM4, WDR37, CX3CL1, PPP2R5B, HAS3, ARHGAP28, FJX1, TIGAR, CENPV, LRRC55, AFG3L2, TMUB2, GNG10, ZNF219, PACSIN2, SNX32, RWDD2B, ST8SIA3, PDCD2L, ARHGEF7, TTC8, NTRK3, NXPH4, FOXD4, MBTPS1, KLHL22, PLPP6, POLR3B, TOX2, TMEM143, STK24, TVP23B, RAPGEFL1, ZPR1, KCNA4, ITIH2, GBA2, NELL2, SLC2A11, CORO7, UBE2O, PYCR3, CFAP20, DGKH, IL17RA, PPP1R37, HSD11B2, THOC5, ZNF213, CHP1, GFRA1, TUBG2, CELF6, PDK3, MARS1, CLCN4, LOC122526780, CAMK2G, FAM174B, MAP1S, CDH7, LGMN, DESI1, RAP1GAP2, GJD2, FBXO31, L3MBTL2, GTPBP3, PHYHIPL, ABCD2, AHNAK2, UPF2, PDZD9, ATRN, TENM4, ZNF830, PMEPA1, ARHGDIG, SLC66A2, ACVR1B, HAPSTR1, CBX5, WASF3, GNAS, XYLT2, CDIPT, NPAS4, NMRK2, TMED3, PHLDB3, VAPB, STOML1, SEL1L, UPK2, LRRC28, SIX4, ADGRL1, IER2, SPMIP5, FAM222B, ECD, MN1, LETMD1, CEP41, RSPO4, INA, FAM171A1, ZFAND1, PTGIS, YIPF2, RUSF1, KIF12, LSM12, TNFRSF13C, AP3B2, CCND2, KLF9, ZNF473, PTPN3, SLC9A5, TIGD3, CREB3L3, CPEB1, BORCS8, CCNE1, CSTF2, SYNE4, FBXL15, VAMP1, KSR2, TEDC2, KRT8, CFAP410, GOLGA7B, PNPO, SEC23B, IKBKG, CIC, STK32C, ACACA, NSMF, BEX5, MLLT3, FGF22, PDHA1, KLF5, OCEL1, BIRC2, RTF1, RASGRP2, SAMD10, XKR9, PTK2B, NUP50, HSDL1, CHRNA3, RAB35, TBC1D16, DCUN1D2, ELMOD1, BRSK2, MAGED2, SEC16A, NEU3, TP53BP1, HS3ST4, PDE1B, CHORDC1, CALM1, ZFY, ZNF569, C9orf40, CDYL2, ATP9A, DCLK1, APAF1, KCNK9, EEF1A2, ARL2BP, FKBP1A, DCLRE1A, PTF1A, ZNF91, RPA1, GRK3, SLITRK1, RPUSD4, DDA1, SLC25A22, NEUROD2, COL27A1, FAHD1, IQSEC2, UNC5D, RIC3, PDXP, PPP4R4, MTHFD1, ZSWIM9, WDR74, RRP12
Column: elife-70779-fig8-data2.xlsx-Raw_enrichment_results-Unnamed_204
Caption: of the adjusted p-value of each term. See also Figure 8—source data 1 and **Figure 8—source data 2**  Enrichment results of the genes in the consensus module (colored ‘turquoise’)

Paper: PMC9005191 (part 23 of 167)
